Paper: PMC11994434
Source: Rummagene, which extracts columns of genes from supplementary tables. Genes are given as human symbols even where the study used another organism, and not in the table's order.

Column: fnut-12-1555318.nxml-Table_4-Core_targets
Genes (10): AKT1 BCL2 CTNNB1 EGFR ERBB2 ESR1 HSP90AA1 HSP90AB1 SRC TNF
